Gene lists read by software from the paper's tables and supplementary files (Rummagene). Names were converted to human gene symbols, whatever the organism studied; row order is not kept.

Genes (6): MT-ND5, MT-ND3, MT-ND4L, MT-ND4, MT-ND1, MT-ND2
Column: pone.0106649.s004.docx-0-Gene_1
Caption: of the best-fit models of nucleotide evolution used is included in the supporting materials (**Table S4**)  Best-fit models of nucleotide evolution for mitochondrial genes used in phylogenetic analyses. (DOCX)  Click here for additional data file

Paper: PMC4156343
